Paper: PMC12130809 (part 2 of 2)
Gene lists read by software from the paper's tables and supplementary files (Rummagene). Names were converted to human gene symbols, whatever the organism studied; row order is not kept.

Column: cd-24-1532_supplementary_tables_1-24_suppst1.xlsx-Table_S19-Unnamed_20
Genes (40): GMDS, ZSWIM6, NFAT5, LARGE1, DIP2B, ABHD3, JMJD1C, TRIO, RABGAP1L, AFF1, DLG1, PPARG, SEMA5A, SORBS1, PTPRK, NHSL1, FNDC3B, SDK1, QKI, PPP1R13B, PRKCA, TMEM117, TGFB1, ZFAND3, SRPK2, PHLPP1, ARID1B, PLEKHA5, MYO1E, USP34, SHANK2, CLIP2, PARD3, PTPRM, EPB41, FHIP1A, ARIH1, GCLC, TANC2, AKAP13

Column: cd-24-1532_supplementary_tables_1-24_suppst1.xlsx-Table_S19-Unnamed_21
Genes (48): PI3, CSTA, CRABP2, S100A6, LCN2, S100A8, TMEM79, COXFA4L3, S100A7, SNCG, DHCR24, PSAPL1, TMEM45A, S100A9, KRT16, S100P, SBSN, DMKN, KRT80, IVL, QPCT, HOPX, ABCA12, TMEM40, ALDH1A3, PERP, NCCRP1, LYPD3, SAA2, KRT23, CLIC3, RARRES1, CTSD, S100A12, SPRR1B, CALML5, CSTB, SLPI, SERPINB3, ASPRV1, S100A14, TM7SF2, SMIM5, KRTDAP, ELOVL1, CNFN, GLTP, EPS8L1

Column: cd-24-1532_supplementary_tables_1-24_suppst1.xlsx-Table_S19-Unnamed_22
Genes (41): MAPK10, SAMD12, OXR1, ARL15, NAALADL2, PTK2, MECOM, TMTC2, KIAA1217, ETV6, ZBTB20, PATJ, PRKCA, BIRC6, EFNA5, PTPRM, LARGE1, COP1, PTPRK, NFAT5, PARD3, SSH2, NPAS2, BTBD9, ARID1B, KAZN, EXOC6B, UBE2D2, HS6ST3, ZFAND3, ASH1L, LPP, INPP4B, TBC1D5, PLEKHA5, LRMDA, RERE, GRIP1, PSD3, RABGAP1L, JMJD1C

Column: cd-24-1532_supplementary_tables_1-24_suppst1.xlsx-Table_S19-Unnamed_23
Genes (46): B2M, XBP1, SNCG, SERF2, MMP7, MDK, SPINK1, UBB, ELF3, SLC44A4, CYB5A, CLDN4, ADIRF, ISG20, LGALS3, S100P, H3-3A, GSTP1, IFI27, TMSB10, GMNN, IL1RN, ATP6V1G1, SELENOH, RPS29, CALM2, YWHAB, TMSB4X, HPGD, IDH1, HEBP2, SLC27A4, CSTB, ASAH1, MYL12B, TACSTD2, FTH1, RPS6, SLPI, S100A6, MYL6, CTSS, C1orf116, ARLN, RPS27, APOL1

Column: cd-24-1532_supplementary_tables_1-24_suppst1.xlsx-Table_S19-Unnamed_24
Genes (47): SLC14A1, LAMB1, LAMA3, RPLP1, S100A11, ITM2B, RPLP0, S100A10, RPL6, SFN, PMEPA1, EEF1A1, TAGLN2, SERPINE2, RPS2, LDHB, S100A2, KRT17, LAMB3, GAPDH, FABP5, PHLDA1, SEMA4B, ITGB6, RPL3, RPL4, FLNA, CDH3, PERP, LGALS1, TNFRSF12A, ARL4C, IGFBP7, APP, RPS23, CD44, RPS4X, RPL5, CLDN1, ITGA2, TCN1, KRT5, LAMC2, PDLIM1, TPT1, COL17A1, GJB2

Column: cd-24-1532_supplementary_tables_1-24_suppst1.xlsx-Table_S19-Unnamed_25
Genes (40): RHEX, RERE, FAF1, FOXP1, ACOXL, PLCB1, SMYD3, PATJ, EXOC4, RABGAP1L, MTCL1, PDE4D, PARD3, PTK2, RIMS2, SPIDR, ZBTB20, EXT1, ZFAND3, TBC1D5, NAALADL2, PPARG, SAMD12, PPFIA1, PTPRM, OXR1, LRBA, MECOM, FHIT, MAML3, LARGE1, VPS13B, MAST4, MAGI1, ACER2, CCSER1, EXOC6B, IMMP2L, SLC23A2, BRAF

Column: cd-24-1532_supplementary_tables_1-24_suppst1.xlsx-Table_S19-Unnamed_26
Genes (48): KRT7, CD63, RPL3, RPL23, FTL, RPL30, RPL13A, MYL12B, RPLP1, RPL35A, CSTB, RPS27, HSPB1, RPL11, RPL8, RPS3, RPL24, ADIRF, RPS28, RPL32, RPS14, RPL15, RPS11, SPINK1, TPT1, RPS16, RPS8, RPS29, RPL41, KRT13, FTH1, RPL7, CLDN4, CRH, RPL27, RPS15A, RPS18, EEF1A1, TACSTD2, RPS2, RPL5, MYL12A, RPS21, RPL37, S100P, RPS20, S100A6, RPS6

Column: cd-24-1532_supplementary_tables_1-24_suppst1.xlsx-Table_S19-Unnamed_27
Genes (45): GNLY, CD3D, CD2, VIM, CCL4, BIN2, ITGA4, PTPRC, KLRD1, LCK, ALOX5AP, SPOCK2, CD48, B2M, NKG7, IL32, IL7R, TRAF3IP3, LCP2, IL2RG, FYB1, WIPF1, CCL5, FGFBP2, CXCR4, LCP1, PRF1, RGS1, PYHIN1, RAC2, IL2RB, ITGB2, CD3G, CD52, CORO1A, CD69, CD53, FCGR3A, GBP5, LTB, SLA, GZMA, CD247, GZMH, NCOR2

Column: cd-24-1532_supplementary_tables_1-24_suppst1.xlsx-Table_S19-Unnamed_28
Genes (49): TUBB4B, TUBB, TOP2A, HMGB2, CEP55, TPX2, CENPE, KPNA2, PRC1, UBE2C, NDC80, MKI67, CCNA2, TYMS, STMN1, CCNB1, NUF2, CDK1, CDKN3, CENPF, TUBA1C, ARL6IP1, AURKA, KIF23, KIF2C, KIF20A, SMC4, HMMR, PTTG1, DEPDC1, CDC20, MAD2L1, NCAPG, NEK2, SACK1D, TUBA1B, DLGAP5, PLK1, BUB1, RACGAP1, CDCA3, CKAP2L, CALM2, H2AZ1, ASPM, CCNB2, HMGN2, CKS1B, ANLN

Column: cd-24-1532_supplementary_tables_1-24_suppst1.xlsx-Table_S19-Unnamed_29
Genes (50): ESM1, STC1, CD34, TM4SF18, RGCC, VWF, FLT1, PLVAP, ADGRL4, ECSCR, ACKR3, PECAM1, APP, PODXL, GNG11, A2M, KDR, IGFBP7, PCDH17, PCDHB3, COL4A1, ANGPTL2, CD93, GSN, EDNRB, MCAM, PXDN, COL4A2, KCNE3, RFLNB, APLN, COL15A1, ROBO4, PDGFB, CLEC14A, DIPK2B, TP53I11, CALCRL, GABRD, VIM, HTRA1, ENG, HSPG2, SPARCL1, HLX, SPARC, PLXND1, TCF4, SOX18, CDH5

Column: cd-24-1532_supplementary_tables_1-24_suppst1.xlsx-Table_S19-Unnamed_30
Genes (49): RPS28, RPLP2, LDHB, RPL35A, RPL10A, RPL31, RPS16, EIF1, RPL10, RPS27, TPT1, RPS11, EEF1A1, RPL41, PPIA, RPL7, PRXL2A, RPS7, RPS3A, FABP4, RPL23A, RPS23, RPS3, RPL32, RPL13A, RPL3, BTF3, EEF1G, RPS25, RPL19, RPS21, RPS17, RPL6, PERP, RPL9, RPLP1, AQP3, RPL5, RPS15A, HSPB1, FABP5, RPL37, GAPDH, RPS2, RPS8, RPL15, RPS4X, RPS14, RPS20

Column: cd-24-1532_supplementary_tables_1-24_suppst1.xlsx-Table_S19-Unnamed_31
Genes (46): ZFAND3, PTPRM, PLCB1, MAGI1, MBD5, PPARG, ARID1B, FOXP1, ANK3, TANC2, RERE, PLEKHA5, ZBTB20, BRAF, KIAA1217, SPIDR, CCSER1, PARD3, RALGAPA2, RABGAP1L, LPP, PHACTR2, TIAM1, PDE10A, MAST4, SSH2, PLCE1, CD96, EFNA5, SAMD12, FHIT, PATJ, EXOC6B, THRB, MECOM, NAALADL2, PHLPP1, GRIP1, FAF1, MAML2, MAML3, KAZN, PDE4D, PSD3, LRBA, PTK2

Column: cd-24-1532_supplementary_tables_1-24_suppst1.xlsx-Table_S19-Unnamed_32
Genes (47): UPK3B, IGFBP3, ADIRF, IL1RN, MGST1, MMP7, IDH1, S100P, TMSB10, SPTSSB, CRIP1, CD63, GRHL3, RAB11A, UPK3A, ASAH1, SMIM5, KRT18, UPK2, CLDN4, VAMP8, TSPAN6, B2M, FBLN1, ASPG, VSIG2, UPK1A, BHMT, KRT23, SNCG, MYL6, B4GALT4, CSTB, TACSTD2, MUC1, LGALS3, ANXA2, C1orf116, DAB2, HOPX, CD24, SPINK1, S100A10, HEBP2, TMEM97, DHRS2, NQO1

Column: cd-24-1532_supplementary_tables_1-24_suppst1.xlsx-Table_S19-Unnamed_33
Genes (49): RPL12, RPL23A, RPS28, RPL15, RPL27A, RPL35A, RPL24, RPL23, NACA, RPS16, RPLP2, RPS11, RPS18, RPLP1, RPS29, RPS15A, TPT1, RPL34, RPL36, RPL9, EEF1A1, RPL13A, RPS24, RPS13, RPS27, RPS3, RPL27, RPL37A, RPS23, RPL37, RPL7, FTH1, RPL32, RPL31, RPL30, RPS2, FABP5, RPS8, RPL41, PPIA, RPS6, RPS4X, S100A2, RPL8, RPS17, RPS20, RPS14, RPL26, RPS12

Column: cd-24-1532_supplementary_tables_1-24_suppst1.xlsx-Table_S19-Unnamed_34
Genes (43): LRMDA, FNDC3B, MAST4, PRKCA, SMYD3, ANK3, RNF213, EXOC6B, ZBTB20, MAPK10, RIMS2, ARID1B, TSHZ2, LRP1B, DDX17, AHR, IMMP2L, TBC1D5, PTPRM, NFAT5, MECOM, RHEX, PDE4D, LRBA, BIRC6, NAALADL2, FOXP1, NRXN3, LPP, EFNA5, USP34, FHIT, DGKH, PLCB1, TANC2, GRHL2, PTPRK, HS6ST3, SAMD12, PATJ, VWA8, CCSER1, PARD3

Column: cd-24-1532_supplementary_tables_1-24_suppst1.xlsx-Table_S19-Unnamed_35
Genes (47): HOPX, GZMK, RASGRP1, GBP5, CCL4, RAC2, CD3D, CD8B, ALOX5AP, PTPRC, GMFG, CORO1A, HCST, VIM, GZMA, FYB1, TRAF3IP3, LCP2, CD2, NCOR2, GIMAP7, RGS1, ITGB2, CCL4L2, MSN, CD3G, LCP1, CD8A, GPR171, GIMAP4, SLA, ITM2A, IL32, APBB1IP, CCL5, CD53, CXCR6, IL2RG, CCL3, CD48, TMSB4X, CYTIP, CXCR4, CD52, SRGN, CD69, LCK

Column: cd-24-1532_supplementary_tables_1-24_suppst1.xlsx-Table_S19-Unnamed_36
Genes (44): DST, PDE4D, SORL1, EXOC6B, EFNA5, RALGAPA2, FHIT, ARID1B, N4BP2L2, CCSER1, TEX14, TBC1D5, MAST4, ZBTB20, ZDHHC21, TSHZ2, NFAT5, LRMDA, IKZF2, NCOA2, HOXB3, THRB, RNF213, LRBA, DGKH, DDX17, AHR, FOXP1, SAMD12, VWA8, KIAA1217, PTPRK, FRY, NAALADL2, PTPN13, PTPRM, MAGI1, PATJ, HS6ST3, RIMS2, OXR1, BIRC6, TANC2, MECOM

Column: cd-24-1532_supplementary_tables_1-24_suppst1.xlsx-Table_S19-Unnamed_37
Genes (49): RPLP2, RPL23A, RPLP1, RPL34, RPL27A, RPL15, RPS28, RPL37, RPL12, RPL24, NACA, RPL13A, RPS18, RPS17, RPS27, FABP4, RPL36, RPS12, RPL3, RPS8, RPL7A, RPL9, RPL41, TMSB4X, TPT1, RPS16, RPS20, RPS4X, RPS29, RPL37A, S100A6, RPS23, RPS3, RPL23, RPS15, RPL31, RPS11, RPS13, RPS14, RPL7, RPS15A, RPS2, RPL13, RPL32, RPS6, EEF1A1, RPL8, RPL38, RPL27

Column: cd-24-1532_supplementary_tables_1-24_suppst1.xlsx-Table_S19-Unnamed_38
Genes (49): SCNN1B, IGFBP3, S100P, UPK3A, GABBR2, GDF15, UPK1A, KRT4, UPK1B, MAL, IL1RN, IDH1, SCUBE2, ASAH1, TSPAN6, ANXA9, AKAP12, BAMBI, SNX31, TACSTD2, CAPG, BASP1, CLDN4, FBLN1, PIGR, SPINK1, HOPX, LEAP2, ERP27, IGFL1, GDPD3, ADIRF, MUC1, GRHL3, B2M, ANXA3, MMP7, SNCG, ACER2, SLPI, KRT18, HPGD, CD24, IGFBP5, SPTSSB, SPRR3, PSCA, DAB2, UPK2

Column: cd-24-1532_supplementary_tables_1-24_suppst1.xlsx-Table_S19-Unnamed_39
Genes (39): MCC, SAMD12, MAPK10, MSI2, NRXN3, THRB, PTPRB, PRKCA, PARD3, SSH2, IMMP2L, BCAS3, BRAF, PPARG, TBC1D5, GRIP1, RALGAPA2, EXOC6B, TTC28, PDE7B, MECOM, ETV6, ZFHX3, SEMA5A, RABGAP1L, CCSER1, SIPA1L3, GRHL2, ATF7IP2, LARGE1, PTPRR, PLCB1, PDE4D, TANC2, PTPRM, ZBTB20, FRY, TMEM117, RERE

Column: cd-24-1532_supplementary_tables_1-24_suppst1.xlsx-Table_S19-Unnamed_40
Genes (49): RPLP0, RPS24, RPL5, RPL13, RPL31, RPS12, RPLP2, RPL37A, RPL6, RPS15, RPL27A, RPL7, RPS23, RPS17, RPL36, RPL13A, SPINK1, RPL15, RPS2, RPS7, COX6C, RPS8, RPL9, RPLP1, CYSTM1, RPL37, CD9, EEF1G, RPS14, RPL41, UQCRB, RPS18, RPS16, LDHB, RPL18, RPS28, RPL10A, RPS3, EEF1A1, RPS19, RPL30, RPL3, RPS21, RPL35A, RPS15A, RACK1, RPL34, RPS9, RPS11

Column: cd-24-1532_supplementary_tables_1-24_suppst1.xlsx-Table_S19-Unnamed_41
Genes (49): MAFB, PPP1R15A, H3-3B, KLF4, UBB, ATF3, HSPA1B, TEX14, RASD1, EIF4A3, LYPD3, DDIT3, DUSP1, JUN, FOS, HSPA1A, NR4A2, IER3, DDIT4, SOCS3, ID1, HSPE1, IDI1, PMAIP1, KRT19, NR4A1, HSPB1, GADD45B, IER2, JUND, IER5, DNAJB1, JUNB, CLDN4, FOSB, TACSTD2, HSP90AA1, ZFP36, HEXIM1, EGR1, BTG2, RHOB, HSP90AB1, HSPA8, HSPA6, NFKBIA, SNCG, UBC, TOB1

Column: cd-24-1532_supplementary_tables_1-24_suppst1.xlsx-Table_S19-Unnamed_42
Genes (49): TAGLN, ITGB1, ITM2B, ESAM, COL4A2, LUM, CD34, COL4A1, FJX1, FN1, COL3A1, ACTA2, COL1A1, CAVIN1, IFITM2, SPARC, APCDD1, BGN, IGFBP7, ID3, MCAM, TCF4, AQP1, CALD1, SPARCL1, CD93, FSTL1, B2M, ESM1, THY1, A2M, FLT1, PECAM1, ITGA1, CLEC14A, ADGRF5, PCDH17, VWF, CAV1, PDGFRB, COL1A2, DCN, RGS5, MGP, ANGPT2, CCN2, VIM, GSN, IFITM3

Column: cd-24-1532_supplementary_tables_1-24_suppst1.xlsx-Table_S19-Unnamed_43
Genes (49): CRH, PAG1, MGAT1, MEGF6, SLC2A1, CAMK2N1, S100A4, VEGFA, FAM13A, EMX2, CSTB, AMIGO2, GAPDH, BASP1, B4GALT4, IGFBP3, HILPDA, SLC6A8, ADM, ANGPTL4, PPP1R3G, SLITRK6, ENO2, LDHA, HK2, FTH1, RPS6, GPRC5A, TMEM91, ERO1A, FHL2, CITED2, NDRG1, PNCK, P4HA1, DDIT4, BNIP3L, ACTG1, ERRFI1, EIF1, PGK1, CA2, COXFA4L2, ENO1, S100P, CD55, EFNA1, LRATD1, ANKRD37

Column: cd-24-1532_supplementary_tables_1-24_suppst1.xlsx-Table_S19-Unnamed_44
Genes (49): H2BC9, KIF14, SACK1D, TACC3, PLK1, CDK1, KPNA2, SMC4, ARL6IP1, TUBA1C, TOP2A, TUBA1B, PIF1, KNL1, GTSE1, UBE2C, DHRS2, CENPF, KIF20A, PRC1, FOXM1, AURKB, NUF2, POLQ, MELK, KIF23, CENPE, TPX2, H2BC11, CCNB1, CCNB2, CDC20, KIF18B, CIT, PRR11, HMGB2, TROAP, TYMS, AURKA, KIF2C, CDCA3, MKI67, ASPM, HJURP, CDCA8, NCAPD2, NDC80, CKS1B, H4C3

Column: cd-24-1532_supplementary_tables_1-24_suppst1.xlsx-Table_S19-Unnamed_45
Genes (42): GZMA, RAC2, FYB1, PTPRC, SLC27A4, HCST, CD48, COTL1, CD8A, KLRB1, GIMAP7, CD2, ITM2A, IFNG, GZMK, PFN1, GNLY, CD53, IL2RG, ITGB2, CCL5, PSMB9, CD52, NCOR2, CCL4, SRGN, IL32, CORO1A, GZMH, GBP5, TRAF3IP3, LCP1, ACTB, CD3G, CD3D, CCL4L2, RPS29, ALOX5AP, B2M, TMSB4X, NKG7, LTB

Column: cd-24-1532_supplementary_tables_1-24_suppst1.xlsx-Table_S19-Unnamed_46
Genes (45): GRIP1, PTPRM, FOXP1, ACOXL, AKAP13, NF1, KIAA1217, CD96, ARID1B, PDE4D, FRY, LRMDA, INPP4B, ZNF609, PATJ, BIRC6, PARD3, ITGA3, ETV6, MECOM, PCED1B, ZBTB20, SBF2, LRBA, NFAT5, MAML3, TBC1D5, ZNF432, RERE, ZFAND3, PTK2, OXR1, UGGT2, LPP, BPTF, NAALADL2, TCF12, EXOC6B, MAPK10, CCSER1, RHEX, PSD3, MBD5, DGKH, TANC2

Column: cd-24-1532_supplementary_tables_1-24_suppst1.xlsx-Table_S19-Unnamed_47
Genes (48): RPL8, RPL37, RPL23, RPL32, RPL37A, EEF1A1, RPS8, RPS17, S100A2, GSTP1, RPS12, PPIA, RPS15A, RPS16, RPS21, RPS11, RPS6, RPL26, RPL13A, RPL35A, S100A11, RPL9, KRT7, LDHB, RPS3, RPL23A, RPS2, GAPDH, RPS29, RPL10A, RPL31, FABP5, RPS14, FTH1, RPS18, RPS3A, CSTB, RPL41, RPL27A, RPS23, RPS27A, RPS10, RPL27, RPL24, RPL10, RPL30, RPL7, RPLP0

Column: cd-24-1532_supplementary_tables_1-24_suppst1.xlsx-Table_S19-Unnamed_48
Genes (49): RPL7, PDLIM1, KRT5, CRYAB, CLDN1, HSPA1A, EEF1A1, FOSB, TRAM1, NT5E, DST, RPS4X, RPL15, RPL34, HSPA1B, RPL30, ANXA1, CPVL, ATF3, RPS20, IGFBP7, RPS16, H4C3, NPC2, CCN1, PRSS23, DUSP1, ID3, CD81, PTGS1, EFEMP1, TPT1, ANXA2, JUN, EGR1, CDC42EP3, DDIT4, UBB, RPL21, ZFP36L2, ADM, EEF1G, GADD45B, MRC2, ID2, RPLP1, FOS, RPS27A, RPS27

Column: cd-24-1532_supplementary_tables_1-24_suppst1.xlsx-Table_S19-Unnamed_49
Genes (48): IDH1, VTCN1, DHRS2, RHOV, ASS1, IGFBP3, C3, B2M, SNCG, MAL, GRHL3, CD74, ASAH1, MMP7, ERP27, UPK1B, SPRR3, ANXA9, LGALS3, SYTL2, XBP1, PIGR, UPK3A, TACSTD2, UBD, ELF3, FXYD4, S100P, ANXA3, CXCL17, IL1R1, SCUBE2, SLPI, UPK2, SPINK1, KRT18, MGST1, IL1R2, TMEM97, ADIRF, KRT8, RALBP1, PLCE1, S100A9, UPK1A, MUC1, CD55, PSCA

Column: cd-24-1532_supplementary_tables_1-24_suppst1.xlsx-Table_S21-Unnamed_1
Genes (29): RPS27, RPS18, RPS8, RPS29, RPL5, RPL41, RPS6, RPS11, RPS14, RPS16, RPL30, RPS3, RPL34, RPS23, RPL27, RPL9, RPS2, RPL23A, RPL7, RPL37, RPL15, RPL32, RPL35A, RPL23, EEF1A1, RPS21, RPL31, RPS15A, RPLP1

Column: cd-24-1532_supplementary_tables_1-24_suppst1.xlsx-Table_S21-Unnamed_2
Genes (29): HLA-B, CLDN4, S100P, SPRR3, ADIRF, CSTB, HPGD, UPK3A, MGST1, IGFBP3, ASAH1, SLPI, UPK1A, MUC1, IL1RN, CD24, KRT18, SPINK1, PSCA, TACSTD2, MMP7, HOPX, UPK2, SNCG, LGALS3, B2M, S100A6, PMP2, UPK1B

Column: cd-24-1532_supplementary_tables_1-24_suppst1.xlsx-Table_S21-Unnamed_3
Genes (26): SMYD3, LARGE1, MECOM, PDE4D, FHIT, PARD3, JMJD1C, ZFAND3, MAPK10, RERE, NAALADL2, PTPRM, ZBTB20, FOXP1, EXOC6B, PATJ, ETV6, ARID1B, RABGAP1L, SAMD12, SPIDR, TANC2, IMMP2L, NFAT5, CCSER1, LPP

Column: cd-24-1532_supplementary_tables_1-24_suppst1.xlsx-Table_S21-Unnamed_4
Genes (29): PTTG1, CENPE, ASPM, HMGN2, KIF2C, TPX2, NDC80, KIF20A, CDC20, NUF2, ANLN, UBE2C, NEK2, CDK1, HMMR, SMC4, CENPF, PLK1, STMN1, CDKN3, PRC1, TUBA1B, CCNB2, CCNB1, CDCA3, MKI67, TOP2A, HMGB2, AURKB

Column: cd-24-1532_supplementary_tables_1-24_suppst1.xlsx-Table_S21-Unnamed_5
Genes (28): IFITM2, COL4A2, CCL5, SPARC, CXCR4, NCOR2, LCP1, TMSB4X, ESM1, IGFBP7, CD52, B2M, CCL4, GZMA, MSN, IL32, GIMAP4, VIM, CD53, SRGN, GBP5, PTPRC, CD3D, CD48, CD2, COL4A1, HLA-B, GIMAP7

Column: cd-24-1532_supplementary_tables_1-24_suppst1.xlsx-Table_S23-Supplementary_Table_23_Gene_signature_matrix_for_deconvolution_analysis_of_bulk_RNA-seq_data
Genes (113): ESM1, TACSTD2, TM4SF18, CD68, DERL3, IL32, KRT7, MPEG1, ENG, COL1A1, COL3A1, FCGR2A, ECSCR, SPOCK2, IGSF6, ARHGEF15, CD8A, JCHAIN, BGN, CD14, MNDA, KDR, FMOD, IL7R, CDH5, COL1A2, BCL6B, CD248, FPR3, C1QC, CLDN5, DIPK2B, CLEC14A, AKR1C2, SERPINA1, C1QB, SYT8, RASGRP1, SPINK1, KCNJ8, KRT13, MRC1, GZMA, NKG7, CD34, C1QA, PCDH18, PPP1R14A, ECM2, AQP3, CCL5, KRT5, KRT19, HAPLN1, WFDC1, PLVAP, CSF1R, FRZB, MS4A1, PECAM1, AIF1, CD3E, KRT18, ADGRF1, CD163, FAM162B, ANXA10, AQP1, ACTA2, LYZ, TIGIT, SOX18, RAMP3, GBP5, EPCAM, FABP4, PDGFRB, CD79B, TNNI2, VWF, FAM3B, SLITRK6, MZB1, S100P, NCOR2, RGS5, LUM, UGT1A8, DCN, AGR2, CD3G, CD7, TREM2, FOXA1, CD3D, S100A2, MXRA8, SPP1, TAGLN, PTPRC, MS4A6A, IL2RB, CD2, CD79A, MYCT1, PCDH17, LST1, ROBO4, HIGD1B, LY6D, FCRL5, IGLL5, FPR1
